Paper: PMC12811904
Source: Rummagene, which extracts columns of genes from supplementary tables. Genes are given as human symbols even where the study used another organism, and not in the table's order.

Column: 40104_2025_1307_MOESM1_ESM.docx-2-Protein_name
Genes (5): CCNE2, CCNB1, DGCR8, METTL3, PCK1
